Paper: PMC10320208
Source: Rummagene, which extracts columns of genes from supplementary tables. Genes are given as human symbols even where the study used another organism, and not in the table's order.

Column: main.pdf-2-Unnamed_0
Genes (15): WT1 KIT RUNX1 PTEN CEBPA TET2 DNMT3A GATA2 SETD2 NPM1 TP53 IDH1 IDH2 ASXL1 CBL

Column: main.pdf-3-NPR3
Genes (5): HOXB5 CD38 PRDM16 HOXA6 RARG
